Source: Rummagene, which extracts columns of genes from supplementary tables. Genes are given as human symbols even where the study used another organism, and not in the table's order.

Genes (2161): KIF14 CSNK1E PHF5A MACF1 LAMC1 INTS4 RPA2 SPART MCM3 PSMD7 POF1B ITCH BCCIP DCP1A RPLP2 PPP1R10 HSPA5 ZBTB39 HEATR3 WDR77 HTATSF1 HSPA9 AAR2 IK PAPOLA IVNS1ABP PRAF2 DCTN5 DENND4A HSD17B4 SNRPD3 SPTBN1 DENND11 STAT3 TTC17 NUBP2 MCM7 SHPRH MAEA CCDC71 HNRNPR RPL28 CFL1 EIF3G RPL35 TUBB CLPB MTMR14 PDIA6 TTK RANBP2 HNRNPK RPS24 ADNP DDX21 SRPRA MRPS17 ITPK1 MTHFD1 RNPS1 EIF4B MKLN1 NSA2 MRPL23 MRPL14 KDM5C COPE RTN4 POLR1G TUBGCP3 CASK SHPK TXN TFIP11 ZC3HC1 BLMH SLC25A10 UBR4 ZC3H18 MCM4 EPRS1 ADD1 LMNA WDR33 LRRC59 FKBP8 NOP56 KRR1 HSP90AA1 TAGLN2 MRPS34 TOMM22 EXOC2 OXA1L CHAF1A PYGL ARMC8 LSM3 MAGT1 PRRC2C TOP2B AP2M1 AKAP9 ATG4B PEX19 SLC25A11 HADHA SERPINB12 GAPVD1 STIP1 WASHC4 CPSF7 NUP107 RBM34 TTI1 RPS17 CP LIN7C RBBP7 DDOST CDC5L WRNIP1 STRAP KIFBP KLC2 YWHAB TCOF1 PTK7 YPEL5 HEATR6 PWP2 MAGED1 RPL17 CUL4B MT-CO2 BNC2 PRDX6 ECPAS USP34 QRICH1 ATP13A1 PDHB PTK2 ACAT1 RPL7 TUBA1C RPL24 UGDH PDIA4 CDK1 GID8 EDC3 ZMYM1 AURKB SNRPD1 BAZ1B SLC7A5 CHD2 CENPV JUP U2AF2 PGAM5 TGM3 CPSF6 POLR1D SF3A3 NFIL3 MCCC2 SELENOM ARPC3 SRPRB PSMB1 GFM2 SRSF6 VPS35 AGAP3 IMPDH2 DDX17 MED23 NAA50 STOM PRDX2 MYO5A RPL34 TRMT5 UBE2L3 CKAP5 TRIM25 KLC4 MAP2K2 AP3B2 TRIP12 MSH2 CEP350 UPF1 TOP2A MPHOSPH10 NDUFS8 PPM1B TYMS SKA1 DUT DARS1 DSC3 MID1 RAB3GAP1 AIMP1 SART1 AFG3L2 SMC2 ARGLU1 GEMIN4 PRPF3 RPS28 BABAM2 HEXIM1 PARD3 ACAD9 RPL4 ILKAP TSNAX DHX8 AZGP1 UBE2S WDR43 SNRPF RPL27A SF3B6 MBD3 CPVL PSAT1 EXOSC8 DOCK4 HMGA2 BRCA2 HAL MKI67 SNRPA1 CDK9 RBM15B CHD3 RPL36 HNRNPLL MRPL3 RAD21 AMD1 FUBP3 ATP1A1 KPLCE MRPL20 MED24 LLGL1 SMARCAL1 CBX1 GTF3C3 PFKP ERCC6L FXR1 ELOVL1 HSPBP1 MCM6 RPS9 MYO5B ZWILCH SEC22B NOP58 RSL1D1 DYNC2H1 FASN HELLS PPIB MCM5 ACIN1 MAT2A MYBBP1A FTSJ1 RTRAF CCT8 IFT80 NDUFS3 NAP1L4 AIFM1 SYNE1 POLD2 MFN2 HEXA PSMD6 PARK7 PTPRF LPCAT1 TFCP2 ABLIM1 ACOT8 CEP164 SSB CIAO2B WDR36 RPS26 DNM1L USP7 LARS2 FN1 TIMM23 EHD4 SMARCAD1 MIF SMARCC2 NCKAP1 NGDN NISCH RPLP1 ITPA RCC1 CNPY2 PRKDC MCTS1 RBM39 ABCE1 VCP TRA2A NOL11 CAPZA1 UBXN4 NOC2L PTGR3 PSMA4 TRIM21 DPM1 RFC2 NXT2 HNRNPAB NVL NOL7 THOC3 SHMT1 GEMIN6 SAR1A GSPT1 PANK4 TARBP1 ZNF638 PSMD1 SBF1 LRIG2 RPS15A CLTC GLO1 STAMBP PIGS CTPS2 FLNA RFLNB TTC28 NOC4L PSMD3 NUP153 CHD1L SNRPC PCBP1 CNOT9 POLR1A BRIX1 PPIG PTDSS1 PARP1 PLK1 THOC2 TIMM50 CCDC88C TAF4 NPEPPS PTPN13 IPO5 NAA15 HCFC1 BRCC3 NIPBL ALDH2 SPIN1 RPF1 INTS2 RPL22 MPHOSPH8 PHKB CAPZB FEN1 IPO7 TRMT10C XPO1 RPL6 IL23A CRKL PNN UBP1 BPNT1 DYNC1LI1 PKP4 RPL3 RPL13 IGF1R TAB3 PSIP1 MTPAP CHLSN AIMP2 UBAC2 COL6A1 COPRS TRRAP SRSF4 ARPC4 BCAS2 COIL MRPL41 GAK CCAR1 TRIM28 KHSRP KDM5A TUBB2A GBF1 RNF213 DDX23 PRPF4 PTS AMOT ACADSB SEC23A GNE RAE1 WDR26 RPL18A RBX1 ACTR2 MEMO1 YWHAE ARF5 YTHDC2 HDX CNOT7 PYCR3 H1-0 YTHDF2 ZBTB24 PFKM EDC4 OGA NOL8 PAICS TFAM H1-10 NECAP2 RNF7 PSMC2 XPNPEP3 ERP44 NUP188 EMILIN3 SLC3A2 RPL15 FLNB CROCC PKP2 HSPA4 PSMD14 SRR PLOD2 ARPC2 HSDL1 FOXRED2 G6PD TTF2 S100A11 EIF3K DHRS7B ZC3HAV1 PSMD13 NPM3 EIF3D ELMO2 CAMSAP3 SON FARP1 DNM2 ATXN2L PKM HP1BP3 PRPS2 PPT1 USO1 NAA10 DIPK2A SMCHD1 GNAS CDK5 DIMT1 NXT1 MTMR1 CTSD KPNA2 CTBP2 MRPL1 VPS13B POLR2H RPS11 FASTKD4 RAN U2SURP UNC93B1 AP3M1 PDHX SFXN4 DNAH2 E2F7 PGLS EEF2 SLC2A1 EXOSC6 PIN1 AAAS GPAT4 TMPO TASOR NSDHL EIF3I PWP1 SMC1A DHX33 ACTL6A WDR82 LARP7 NDUFA5 SMU1 RPL21 APPL1 ECHDC1 ARG1 POLA2 NOL9 UQCRC1 GALNS EIF3F NCOA5 RPL12 PRKAR1A RRP1B ALG1 NDUFAF7 ERLEC1 NOC3L POLR2B FLII PPP5C RBPMS DHX16 SDCBP COLGALT1 GOLGB1 P3H1 NCAPD3 HIP1 H1-4 DUSP3 PDHA1 ALYREF PPP6C ATP5F1A HMGN2 RPL8 PRPF6 SLC1A5 CUL4A NEMP1 MATR3 XPO5 SNX7 CNOT3 ACTN4 CDIPT IQGAP1 SLIT2 WDR11 SLAIN2 CCNT2 SMC5 STXBP3 PAK4 PYCR2 CDK5RAP1 UBE4B NAE1 ISYNA1 DHFR HNRNPDL SLIRP MRTO4 NDUFS7 TNRC6B CUL1 GCN1 ATP5MF ABCB10 DCUN1D5 PPA1 LRRC40 CKAP2 RPL18 PCSK6 GDI2 SNW1 HSPD1 CSNK2B HUWE1 GNB2 PRKCD PFAS ARL1 SMARCB1 PRPF40A DPF2 DNA2 POLR2A AUP1 DDX24 RPL30 DNAJC13 PHIP IRAK1 VRK3 DDX6 DHX37 GPI MAP2K1 PHB2 SELENOF OSGEP LTF TPI1 COPZ1 VDAC2 UBR5 GMPS SEC24B ITPR3 AP1M1 RPS7 NUP88 PSMB5 TUBB4A ARID2 WDHD1 SPIN3 IL17RA RANBP10 NUDC PROSER1 LMAN1 SACM1L TMEM263 ADI1 GTF3C1 SF3B2 FYTTD1 PHKA2 VPS52 ACOT7 EEFSEC SLC25A13 RABGGTB BANF1 UBE3C DHX15 BPHL PDIA3 RO60 MECP2 POLR3A SF3A1 HOMER2 CUL3 YWHAH CCT3 ADAM10 ATP2A2 EIF2S1 EI24 VAMP7 RRS1 PABPN1 ERH DNTTIP2 WDR5 CRNKL1 FBXO7 PABPC4 SERBP1 INTS1 POLDIP2 UGGT1 GMDS DCTPP1 CCT6A SSR4 TUBB6 MAPKAPK5 ATAD3A ASCC3 DNAJA2 BRD2 ZCCHC3 MAPK6 MDN1 SLC25A1 ATM CLASP2 AP2B1 HNRNPF MRPS18C MRPS5 STK26 TUBGCP2 WAPL GEMIN5 TRIP6 IARS1 LMO7 MTA1 PSMB3 LIG3 EXT2 IKBIP PPP1R37 FUCA2 TBCD GAA EIF3H NAMPT VPS26C CCDC47 HEATR1 MRPS28 SRSF2 RBM22 RIOK2 GTPBP6 DCAF13 ZMYM4 UMPS NCKIPSD STAU1 QPCT GUF1 NICOL1 FANCI PPM1G SUN1 HNRNPA0 TFRC HECTD3 SFXN1 CNP C3 WDR12 AHCTF1 RMI1 L2HGDH MCM3AP CRTAP HNRNPA1 RFC3 PGAM1 OSBPL9 PRMT5 RALY MRPS7 STK38L SBDS NAA40 FBXL12 PDCD6IP EPM2A NTPCR PSMD4 TIGAR BOP1 PCMT1 KPRP CHCHD3 PHF8 USP9X SLC25A19 QTRT2 SNAP29 CMAS CORO1C SYNRG EEF1D TMTC3 HNRNPA2B1 ABCF2 NUP155 P4HB EMD ILF3 CETN2 HNRNPH3 GPX1 MTPN MTERF3 MACROH2A2 PPP2R1A GSK3A RAF1 DSTN RAPGEF1 SRSF10 RPL14 TARDBP ATOX1 DDX54 PGD FOXP2 RSRC2 RB1 PIK3C2A HIP1R SENP1 PFDN1 COXFA4 YBX1 TMED10 RPL5 KNTC1 SATB1 EFR3A SLC25A4 SFXN3 RPS21 AK6 BAG2 ILF2 UTP4 RPRD1A CLCC1 CCDC88A TBC1D4 C1QBP PRDX1 EBNA1BP2 MCM2 KPNA3 GOLGA3 RPL27 IGF2BP2 HNRNPU MPC2 GPATCH1 TASOR2 THEM6 DOCK3 ARL2 NUCB2 USP10 VRK2 RBM26 PRPF8 TMEM11 BUB3 PRPS1 PHB1 DHCR24 SRRT SEH1L PTBP1 RNF2 TMOD3 SKIC3 UGGT2 RPL7A EFTUD2 RPTOR BIRC6 IPO4 OTUB1 UBR2 ANAPC7 SAFB ZKSCAN2 RBM25 FAR1 PSMA6 PFKFB4 ENO1 CAT PRORP ATAD1 RPS18 TOP3A DOCK1 USP24 LONP1 RPL29 PAF1 GYS1 RRM1 AURKAIP1 VRK1 RPS6KA3 CHUK RRP15 SNRNP40 MYO1D GNL2 HNRNPH1 DHCR7 TRAF4 SND1 MYO6 GRB2 PSMF1 SRSF1 RPUSD2 WIZ GCLM PIK3R1 DLD TOPBP1 DDX27 SMC4 PSMC3 RPS6KA1 CWC22 YWHAQ TPR IKBKG ETV6 TENT4B L3MBTL2 HLA-C CAP1 TIMM44 VDAC1 CPNE1 EED PFKL INTS11 IPO8 ETFA MON2 EMG1 GTF2I TEX10 UCHL5 XRN2 GANAB TIMM13 TUBB8 IMMT SMG8 ZC3H4 RCL1 TRMT112 NCAPD2 HSP90B1 RPS20 SPINK5 DCAF7 HDAC2 GBA1 NFS1 NEK7 CDC20 OSBPL11 MGA PRDX3 NELFB MYO5C DYNLT1 SPTBN2 GNL3 LAS1L DIAPH1 CLINT1 UBE2O HIGD1A CAMK2G ZDBF2 TRMT1L RBM15 SLTM PYCR1 MRE11 SCYL2 RPS2 PDK3 ATAD3B COQ8A SLC25A21 RPL38 SLITRK5 PPP1CA RPS5 AKR1B1 PNP SLAIN1 GCSH KDM1A FARSA ALDOA EMC1 UBA2 STT3B CNOT10 ARHGEF1 POLDIP3 KIDINS220 LRPPRC NF1 DDX28 TKFC QPCTL ORC5 SRCAP MRPL11 GRSF1 PGK1 BAZ1A LTBP1 SNU13 CLIC1 FOXP1 BCKDK SEC61B STXBP2 RPL31 HLTF DNAJC11 PLEC MOV10 ERP29 CAD SYNJ1 TGS1 TRAP1 SMC6 DSG2 DTL MIA3 DDX18 TRNT1 NUDT21 RCC1L PDCD11 ECI2 POLRMT NELFE KIF2A DHX40 COPB1 PUS1 PACC1 CAND1 ANKRD28 TLN1 SRSF9 DDX19A SDHA COPS4 NUP214 PAPOLG CAPRIN1 LSM4 NUP43 GAPDH THRAP3 MCCC1 DST XAB2 SAE1 S100A14 DHX29 CPT1A ZW10 CACYBP SAFB2 FLOT1 LCLAT1 CLPX RBM14 LRBA RBBP6 DDX1 CAMK2D PSMD2 DDX52 MCU WDR41 EXOC4 EIF3A NBAS LUC7L3 HACL2 MRPL21 CBX4 VDAC3 FBXO9 RNGTT MDC1 NUCLEOLIN CCT7 CPSF1 KARS1 CASP14 NSUN2 THOC5 DLAT POLR3C LPGAT1 TRIP13 SRSF3 ARID1A BUD31 DOCK9 ARF6 NUB1 GIGYF2 MANF SLC25A5 FBL IL12A ECHS1 NUP98 SNRPD2 KPNA1 SCRIB EIF4G2 ABCB7 TP53BP1 GSK3B DOCK7 SEC24C CLIC4 DHX9 RACGAP1 PPME1 PLS3 LBR MED16 NOSIP KNOP1 TARS3 TET2 MRPS2 HDAC1 EMILIN2 ACSL3 RMP64 CUL5 ATP5MK PRPSAP2 KPNB1 PDE12 PPP1CB CLGN VBP1 DDX31 MRPS10 PSMC4 NOLC1 NMD3 HPX PSMC1 EEF1A2 REXO4 BRD7 HTT CNOT12 TBPL1 LARP4 EIF3M URB2 PLBD2 TAB2 HSD17B10 CHAF1B DDX47 HMGA1 OAT THOC6 PDCD6 PNPT1 SRP9 USP39 PEX3 MRPL49 SEC16A OS9 RMI2 PHKG2 GLT8D1 CNDP2 PAXBP1 CSNK2A2 SREK1 ODR4 GATAD2B CLPTM1L MRPS27 MYO1C PABPC1 MYL6 SDF2L1 TNPO3 ROCK1 DDX39A RTF2 COPA DNAJC3 PSMC5 NUP133 GART HNRNPL NCAPG XRCC6 TRMT13 CSRP2 IGF2BP3 GPD2 PNO1 METTL13 WDR6 C2CD3 CLNS1A PXDN PIGK FAM3A MACROH2A1 NDUFS6 PON2 BOLA2 RIF1 ADSS2 ERLIN1 POLR2I SRP14 MYCBP MAP1B CAPZA2 SCYL1 XRCC5 NCAPG2 CHPF RPL9 FIP1L1 EEF1G KHDRBS1 POLR1E TMEM165 EIF4A3 KTN1 SNX1 DLST POLD3 PPP1CC ITPR2 ACAA1 EIF4G1 C3orf38 STT3A PRKCI PEF1 CTTN PCK2 NUP160 NUCB1 PIP DLGAP5 HSPH1 CKB FARP2 ANAPC1 ANAPC5 THUMPD3 DIAPH3 SLC25A6 RRP12 DCTN2 PSMG3 MRPS18B SRP72 SHMT2 PPP2R2A RAB29 PARP2 STK38 RUVBL1 ELOC ARL6IP4 MSH6 CDC37 ALG13 TRA2B ATG3 SENP3 SOAT1 STAT1 DDX41 SBNO1 KIF15 RIPK1 SSBP1 RUFY1 CYFIP1 RCN1 DHX30 SFPQ MRI1 WASHC5 USP15 ZC3H15 COPS8 RPN2 ATP1B3 EIF3L ATP5F1C TOR1AIP2 EIF6 ETF1 PSMA1 SERPINH1 SLC35E1 ESYT2 GLMN POLD1 HNRNPUL1 MRPS21 EEF1B2 MDH1 NAP1L1 MRPS12 EIF3E PUM1 GRWD1 DYNC2I1 NGLY1 ARPC1B SCFD1 ATP2B1 NUP93 TNPO1 FPGT GTF3C5 DDB1 SPIN4 TUBGCP5 POLR2L ESYT1 ADAR MAPRE2 POLR1C RTF1 POLR2E DNAJC16 TTN RPL11 MAP2K3 CDC45 MTX1 NDUFA9 HYOU1 POLR1B ZYX PSMB6 SEC61A1 EIF5B GLB1 GNB1L IMP3 RPS3 POGLUT2 ACACA LSM12 PLOD1 RNH1 TMED7 TMT1A YBX3 RPS6 RFC5 TCF25 DDX5 WDR3 RGN PURA SMARCA4 PKP1 SSRP1 RPL10A LMNB1 CCPG1 PLOD3 SMN1 BMS1 FABP5 TUBB3 NCAPH SAMHD1 VIM PTPN2 MAK16 PPHLN1 RUVBL2 ERAL1 XRCC1 GLRX5 TECR CNOT2 HPRT1 IRS4 APOOL UBAP2L PGP SYNCRIP RADIL WDR91 KIF22 OTULIN EPB41L2 RRBP1 PSMC6 WDR74 TARS1 RAC1 SF3B1 FGB RRP9 MOCS3 TOR1AIP1 SLC4A1AP NCBP2 TBL2 RRP8 PIK3R2 GNB1 NEK9 SRM NBPF1 KPNA6 CDC123 MRPS23 ATP5MG RPS25 RPS19 UNC45A SURF4 ACTR3 BUB1 PRMT1 IDE MTHFD1L BCR RAB7A TTC27 AATF GLRX3 GEMIN2 HNRNPUL2 PDK1 IPO9 RBM4 TTC13 ESF1 RTCB GPC6 MARK2 EXOC1 CSDE1 AP3B1 YLPM1 ABCD3 SLC16A1 RACK1 OPA1 HK1 DNAJB6 VPS16 TJP2 TWNK CEP70 COG1 PTRH2 GPATCH4 SNX2 EIF4E2 CCT2 SMARCA5 DSP RBM10 ZC3HAV1L RPA1 YARS1 SRP68 SCD GSTP1 MAP3K4 ATP6V1A DCAF1 SF3B5 LDHB PRMT3 HADHB NUFIP2 RARS1 CALR STRIP1 CNPY3 LARP1 CLTB ASPH RSF1 MRPS31 POGZ FMR1 CDC42BPA COPG2 CAPRIN2 SRRM1 VTA1 TARS2 YTHDC1 PPIL4 HSD17B12 FUBP1 RFC1 NACA RAB18 EXOC8 ATXN2 VWA8 INTS7 NCLN PYGB IFT172 NSD2 CHTF18 GMPPA PCNA PCID2 EIF2D TXNDC12 TFB1M CHD4 CPD DDX56 POLR2G ZFR GSTK1 FH PI4KA MPV17 STOML2 AGL CLN6 TUBB2B USP19 NDUFA10 FRA10AC1 MTDH FASTKD2 RPL10 MRPL15 NSF PC PTPMT1 GTPBP4 MYH14 SQSTM1 LTV1 SLK LGMN WARS1 CCAR2 PTPN1 NCBP1 MEPCE RPL19 MIA2 MYG1 IARS2 FOXP4 SRPK1 ATXN10 GLA NUP205 PHF6 DHX57 IPO11 NOTCH2 SLC25A22 GFPT1 CLTA UCHL1 PRKAG1 ATP5F1B RBM8A GON7 RCN2 MLF2 CHPF2 NASP PHGDH MAP4 EIF2B1 CDK2 ARHGAP1 ATP5PD PPAN SRSF7 SMARCC1 RPN1 RANBP1 ORC3 FXR2 DAG1 TMEM131 KIF11 TUFM RPF2 SBF2 ZNF512 RPA3 PRPSAP1 NAA25 PDXDC1 DHX38 SPTLC1 FASTKD5 SPTAN1 TOE1 CPSF3 RABL3 NONO ATR DNAJA1 XPOT HSBP1 SMPD4 SMARCE1 DNAAF5 RIC8A FANCD2 ACAP2 HACD3 HERC5 ZC3H11A NTMT1 RBM28 FARSB ZC3H7B DYNLL1 ARF4 PAK1IP1 RBM6 CTNNB1 SMARCD2 USP48 OBI1 AASDHPPT TMEM209 TPP2 BZW1 PRP4K POLR2C MRPL44 PTGES3 KIF5B ALMS1 AKAP11 EIF5 CFL2 TXNDC5 LENG8 CNN3 ERO1A FOXK2 NUP62 NOP14 DOCK11 ITGAV ARL6 KRI1 FUS RNF138 RTCA MLLT11 CHD8 PSMB2 EEF1E1 HLA-B CCT4 CDSN MBOAT7 TARBP2 PSMA5 NCDN TCP1 DARS2 ANKFY1 RDH11 TMX1 H4C1 EIF2AK3 DDX20 HMOX2 RPL37A DNAJA3 CARM1 SRP54 GTPBP1 PCGF6 PSMB4 BLOC1S2 RPS12 ALG5 TMEM38B UQCRC2 FLOT2 RBBP4 PCNP ERCC2 DBT LUC7L2 HNRNPH2 ASNS NBN SNRPE SMARCD1 DCTN1 STAU2 LUC7L G3BP1 MDH2 SEC63 PKN2 MRPS22 EFCC1 SAP18 RRP7A RIOK1 SNRNP27 TANGO6 PHF14 ACTG1 HECTD1 APOBEC3C CBR1 NAA30 H1-3 ERLIN2 LAP3 UBAC1 PSAP MAGED2 CBS CDKAL1 DDX39B DEK NOP2 EIF4A1 CDC27 OSBPL8 RAD50 AK2 ABCF1 RARS2 BCLAF1 GPC4 ILK TBK1 NAT10 HBS1L ARCN1 UBA1 GFM1 COPB2 AP2A1 ACAT2 CTR9 PFDN2 DMAP1 PIK3R4 DPY19L1 HSDL2 DTNBP1 DSC1 ACOT9 WDR46 RAB5C H1-2 IDH3B CTPS1 SF3B3 CNOT1 NDUFV2 TBC1D15 UBE2N TACC3 KNL1 PAK2 AGPS ARPC1A TWF1 KEAP1 PRKCSH NNT HSPE1 MYO1B ACSF3 MYCBP2 DKC1 HSPA4L IGF2BP1 DHX36 TCAF1 RBFOX2 SRRM2 HDHD5 ACLY CSK EPB41 PSMG1 CS ATP6V1H UPF2 SMC3 ELP1 NT5DC2 TWF2 CBX3 MTF2 NID1 HNRNPA3 AP2A2 COL18A1 HSPA8 RPS13 TOR3A NIP7 EIF2B3 HK2 TAMM41 PSMA2 ARHGAP21 FAU PRRC2A SEL1L PCBP2 ALDH18A1 ACSM3 IFIT5 TBL3 SUGP2 AKAP8L EPB41L3 CDK4 RPS4X DBN1 RPS23 NKRF PSMA3 ELP2 PELO TMEM33 EIF2AK2 DYNC1H1 RADX SUPT16H SKP2 CHD1 ACTR1A PFKFB2 EIF4A2 ZBED5 GGCX BAG6 FAF2 PSMD11 UBTF UTP20 SEC24A MCMBP RCC2 LMNB2 POLE2 MRPL12 RB1CC1 ZC3H14 PTCD3 AQR PHRF1 THADA COPG1 HERC2 PRPF19 DDX50 IDH2 TUT7 PPIA NPM1 RANBP9 ANK3 MIOS CHORDC1 DCAF8 NDUFS1 SEC23B GEMIN7 KIF23 XIAP NAPA C1orf35 TAB1 UCHL3 GLYR1 UFL1 SETD1A DNAJC7 AARS1 SELENOO HNRNPD FKBP4 PSMD12 CIP2A MAP3K7 DPCD FAT1 MMS19 ACTB ADSL DDX46 RPRD1B NOL6 HDLBP MRPL4 YWHAG MELK AASS POLE DAP3 PDS5B CHEK1 ABRAXAS2 MSH3 UTP18 AHSA1 PRPF38B AHCY HSP90AB1 DTYMK LARS1 CTNND1 DNAJC10 DRG1 NOP10 TMA16 MTMR6 RPS16 ZRANB2 SARM1 TKT COX11 GATAD2A CMPK1 NDUFV1 TSFM DYNC2I2 ZYG11B WDR1 RANGAP1 DCD EVC2 TUBB4B KATNA1 RPS3A PFN1 TLE3 WDR75 RMND5A RPS14 AP3D1 PITPNB EIF3B RPSA WDR4 SNX17 PEX11B SEC13 NDC1 CKAP4 RPL7L1 KLC1 URB1 PIGT GEMIN8 APTX CALU BLM DNAJB11 AKT2 CDKN2A NUP210 MRPS35 PRPF31 DCXR CSE1L MTREX MAPK9 CCNT1 SNRNP70 VPS51 NAF1 YWHAZ NXF1 CHERP FLAD1 HUNK CPSF2 FSTL1 RBM5 TPX2 THOC1 ARIH2 RPS8 PRKAR2A FTSJ3 VARS1 SNAPIN PIP5K1C ELAVL1 CIAO1 HSPB1 TOP1 DIS3 LUZP1 PAFAH1B3 NEFM RHEB EXOSC9 NOL10 GTF3C4 ATP5PO IGF2R NDUFS2 PTBP3 HAT1 GID4 UTP15 POLA1 RPL23A EHBP1 EIF2B4 TAF15 TCF20 MTA2 MTOR CARS1 MAPRE1 PBRM1 PFN2 EXOSC10 AFTPH RAI1 ZZEF1 SUGT1 HNRNPM UBR1 HOMER1 ABCF3 EDEM3 MRPS9 RPL23 LDHA CTCF ARHGEF2 CEBPZ ZNF326 CCT5 PSME3 ASS1 SNRNP200 JAK1 GCAT SMARCA1 MYH9 EIF2AK4 NT5C2 RPL13A GALK1 UTRN SUB1 MORC3 CAP2 PPM1F GSN SCPEP1 RPL32 SLC27A4 ALDH1B1 DSG1 SDF4 NDUFA7 PES1 NAGA PSPC1 CMTR1 TENT5A FRG1 SPINDOC NIFK TK1 UBE2G2 MRPL37 NOM1 FAM120A P3H4 OGT AAMDC SRBD1 XPO7 ALDH1L2 VPS33B TSLIG3A NUMA1 NUP85 SLC25A3 SATB2 ACBD3 CRYBG3 CANX PFKFB3 DDX10 MRPL39 PUF60 RAB3GAP2 TFB2M PHKA1 MOB2 RPS15 TMED9 LTN1 UTP6 MYH10 PRKAA1 BTAF1 CDK12 FHL1 PPFIA1 GLS RING1 TP53 DICER1
Column: mmc2.xlsx-IL12_Q57_vs_wt_IL12-Gene_names
Caption: Supplemental Table S1

Genes (2344): PPP2R2A PIGT LMO7 POLDIP2 NOC3L KIF14 TARBP2 GLMN IDI1 WDR46 CUL4B NEFM ARHGAP21 INA PSMB6 MED23 BCLAF1 MYO5C RPS7 GTPBP1 RMI2 PEX11B ROCK1 ZMYM4 HDAC1 RPL37A NOL7 AGTPBP1 NOP16 ARL1 CRYBG3 HSD17B4 CS MCM7 CIAO1 NOL10 NOL11 RRP9 PAPOLA HYOU1 LUC7L3 MLF2 MPC2 WASHC4 STT3B SMC3 FLOT1 P3H4 PRMT5 LBR NUP205 DYNC2I1 RTRAF ALDOA CAMK2G EIF3A SNRNP70 TBK1 CLTA LSM3 IKBKG EIF5B HSPBP1 DDOST RANBP2 MARK2 UBP1 WDR3 EIF5 MSH3 COL6A1 ACAD9 NFS1 DCTN2 MRPL19 PDIA4 SRRT CCAR2 TOR1AIP2 RBPJ RPP30 SKIC8 CHORDC1 DNAH2 RRP8 UBA1 BRCC3 RAB3GAP1 ATP5PD YEATS4 AASS FASTKD5 FASTKD4 DSP MTR PRPS2 STAU1 FHL1 ALG5 ALDH1L2 LIN28B SFXN3 UTP23 FYTTD1 NDUFS1 DYNC2H1 SNRNP27 CDC20 ZKSCAN2 PFDN1 TMEM131 DHCR24 NUCB2 ITCH DDX10 GTF3C5 CD2BP2 TCF25 ATAD3A CROCC USP9X CAP2 TAF4 DHX38 PURA PHB1 ILF2 MRPS2 CYCS COPZ1 FANCI PRPF4 MACF1 HERC2 RPL23A QTRT2 SDHA MRPS23 CSNK1E YTHDC1 PALB2 UBXN4 WDR74 GPC4 GSTO1 STT3A DDX18 DNAJC16 SNRNP200 SEC61A1 MTX1 KPNA2 EIF2D MCTS1 NSUN2 GPI COPS3 RPS4X ARMC8 DPCD BAG6 HSPB1 DNAJB11 ATP5MF ARGLU1 PEX3 RRP12 CFL1 ZBED5 RIOK2 RADIL NOL6 RPS13 RACK1 RPN2 IQGAP3 YWHAZ NXT1 CKAP5 OSBPL8 TARS1 CDC45 NIFK API5 CNOT10 OGT XRN1 MYCBP2 MCM3 HOXD13 GAK BPTF SMARCD2 ERH NDUFS8 FARSA PHKB SMARCD1 RBBP4 PHIP NPM3 NUP153 ARPC1B KIF11 COQ8A CCT7 G3BP2 CARM1 FTO SNAPIN PRPS1 FUS GAPDH ATP5MG NOP58 RARS2 RFLNB RAB14 COX11 RPS19 PYCR2 NSD2 ZNF384 FLNB CNPY2 AAR2 KDM5C AQR MRPS18C RIOK1 ORC3 TRIP13 ATP5F1A FECH GRSF1 DPF2 DNMT1 SLC25A13 DNAJB6 TMED9 PTDSS1 MAP4 LMNB2 SLC25A19 PPP1R37 KIF23 ATP5F1C SRSF11 ZW10 POLD2 SLC25A12 SF3B5 HK2 ATP6V1A KPNA3 NDUFA12 HMGN4 WDR4 XIAP IFT122 CEPT1 TNRC6B NUP210 RCC1L ACAP2 CYFIP1 CUL4A CCT8 NSRP1 MAGT1 UBAP2L UTP15 YWHAG PDIA3 KARS1 ECPAS ARHGEF1 CLGN MTMR14 TMEM209 CELF1 RRM1 ZC3H13 MPV17 MRPL11 PPP2R1A MANF CDC5L UBR1 PSMA3 CAPZA2 HSPA4 RPL19 G6PD CHUK EDRF1 ADAM10 PLS3 DIP2B GUF1 SNRPA1 HDDC2 PUM1 HSPA5 STAU2 POLE2 UBE4B PANK4 SRSF4 UIMC1 RTCB ENAH NXF1 CDIPT RNPEP BZW1 RICTOR TBC1D15 RRBP1 FBXO9 CP TPP2 IMP3 MCM6 LIMD1 PPHLN1 BUB3 SAP18 OSBPL11 RNPS1 TCOF1 ESF1 NUBP2 HNRNPUL1 ARPC4 RGPD5 COPA ITPR3 PTPRF BAZ1A NDC1 RMND5A APOBEC3C RNF113A SMC6 PSMD3 TMTC3 TSNAX LARS2 TOMM22 STK26 ATOX1 TWF2 SFXN1 CAST PC MRPS27 AP3B1 HOMER1 ASCC3 CCDC71 GPATCH4 XRCC5 DCAF1 EYA3 HAT1 ERLEC1 PSAP BOP1 DDX1 AAMDC HACD3 CBR1 VIM HUWE1 RPLP1 KLHL7 PSIP1 RPL10A PFN1 SPIN4 AMD1 MPG NFIL3 KTN1 POLA2 MAPK1 QSOX2 PSMA5 AGL RNF138 PGK1 PI4KA CHEK2 PTBP2 TIMM44 IDH2 MRPS22 CNOT9 CHERP SRP14 RPF2 TMED7 TSN CPSF7 PRIM1 NDUFS6 ALYREF CPSF3 IARS1 MRPL12 PSMA4 RSRC2 INTS4 GAPVD1 TMX1 RFC2 EMC2 RTF2 IGF2BP3 EVC2 ADSL TJP1 BCKDK SEC61B TRMT5 PDHB XPNPEP3 SLC7A5 USP48 ETV6 CHTF18 CHPF SF3A3 PARD3 RPS2 DYNC2LI1 HNRNPDL CALU ARID1A RPUSD2 MON2 BRD3 PFKM LIN7C UBE2G2 HK1 CGN PFKFB2 CMTR1 RBM8A FUBP3 ERCC3 ATP13A1 UQCRC1 EPB41L3 UTP11 QRICH1 AIFM1 EHD4 SEC22B FPGT SLC25A11 TOP2A H1-2 CHD1L CCAR1 PSME2 XPO1 UQCRC2 HSDL2 ARPC3 PLOD3 MRPL47 TBL2 IGF2BP2 GEMIN2 POP1 ITGAV ECE1 STAMBP EMILIN3 PRPSAP1 RPL29 FMR1 ELOC SLIT2 ZC3H18 STRIP1 SRPRA EXOSC8 BRCA2 ILK PNPT1 ACSL3 RBFOX2 DHX9 NEK7 QPCT IVNS1ABP AP2S1 CHD1 SRPK1 POGLUT2 GCLM PABPC4 CLTC USP10 GLO1 OTULIN HEATR6 THADA CTBP2 GATAD2A DNA2 BCAS2 GEMIN4 MSTO1 GPD1L RPS14 NOP2 RUFY1 CSDE1 ADNP MKI67 TAB1 LRRC59 ENO1 ATXN2 BTAF1 MRPS9 CEP164 REXO4 SEC13 SERPINH1 DLAT EMG1 MTPN SKA1 PA2G4 CBX1 RPTOR NTMT1 RAD21 RPS16 MAK16 AP2M1 GLA AUP1 OTUB1 UTP14A DKC1 ASS1 DTL CTPS1 CHD2 NDUFA13 RPL17 CKMT1A NAGA MTHFD1L ARF5 MDH2 SARM1 NUP93 PHF14 GTPBP4 RPL12 HNRNPL PAK2 GBF1 INTS14 MDN1 HNRNPH2 LMF2 MTMR6 CTPS2 PABPC1 APTX SEC24C RPS6KA1 SMPD4 EIF2B4 SAFB2 SMARCA1 RPSA TP53 OAT NCAPG BRD7 CNGA3 SUV39H2 IL12A FRA10AC1 WIZ MYH14 ELAC2 GNL2 SNRPF BOD1L1 CRKL NUP188 DDX55 PFKL PROSER1 SMC4 GFM2 VPS33A KYAT3 ADI1 EIF2AK4 USP7 SYNE1 TRIO LTBP1 VPS35 PPAT PKN2 ARF4 NCLN PDK1 MCM2 DHRS7B SRM WDR82 EIF3F EDC4 RPA3 SRSF6 PSMG1 POLR2C RBM6 TRNT1 ARL2 MYBBP1A PRKCI ATP1A1 MPHOSPH10 ACTR1A CLASP2 GTPBP6 YBX3 NDUFS2 EBNA1BP2 TTK RTN4 SDF2L1 WDR43 IPO4 PRPF3 FKBP8 NOL8 PITHD1 PARN CHD8 TNPO3 HNRNPF SAE1 TENT4B EXOSC10 RMI1 SRPRB RPS20 FUBP1 EIF4B SMARCE1 PFKP BABAM2 MELK RABL3 ARPC5L PIK3R2 MATR3 YTHDC2 NUP88 PLEC HSPA4L DDX39A TBC1D4 GNAS SMC5 CHEK1 TASOR2 FLAD1 GID4 RPL4 PRKCD IGF1R WDR59 PSMC3 RBM5 EMC1 H4C1 VAPB BMI1 HACL2 OSGEP TANGO6 ELP1 HNRNPR KRI1 TTI1 FIP1L1 CCNB1 RPLP2 POLR2G SATB1 HEATR5B PAICS BIRC6 LONP1 HSP90AA1 PRKD2 EI24 PSMC1 NGLY1 PDHA1 GCN1 MYCBP RPS9 SLC25A6 AP3B2 DHX34 COPE EIF2AK3 VPS33B NUP85 NOC2L RAD51 CDK2 PTCD1 SND1 NUP133 XRN2 ABCF1 KDM1A DBNL SF3B3 CPSF1 NPM1 HMOX2 CEBPZ SPTLC1 RPL7 NXT2 RNGTT ABCD3 TUT7 CHCHD3 NSF RCCD1 CLPTM1L WDR41 UGGT2 UTP4 GID8 CNOT8 AKT2 AFG2A IPO5 ARPC5 ATP2B1 IRS4 EXOSC9 FUCA2 EIF3K MTERF3 FSTL1 TOPBP1 ANAPC1 FAM120A SCYL1 EIF3D EPB41 SFPQ NUDC SRSF9 ACLY GSK3B LSM14A NEFL HNRNPK XPOT SRCAP MTREX MAT2A GDI2 GTF2H3 ZDBF2 EIF3M AURKAIP1 MACROH2A1 TTC28 SLC4A1AP POLA1 USP24 DNAJA2 GYS1 MRPL1 ZYX UCHL3 PSMD7 EPRS1 PIGK HUNK MTHFD1 TK1 DUT NCAPD3 SMARCA5 UBAC1 SBNO1 MYH10 IDH3B TOP2B PUM3 COPS4 OS9 PTBP3 EXOSC1 CSE1L LUC7L2 KTI12 MCM4 TIMM50 KIF2A DHX37 MRPL49 DHX30 RPL10 JUP ISY1 CDK13 KIF1A TMT1A BMS1 MED16 EXOC6 OPA1 RSL1D1 SUGT1 FLII TUBB4A EXOSC6 AAAS HNRNPD RING1 GSTK1 SPTBN2 KIFBP NHP2 PDS5B NOM1 PTS MTOR DIAPH1 SDCBP SHPK MAP2K1 BCR CNOT7 GSK3A DCTPP1 EIF2B3 PDCD6IP PPIB RABGGTB EIF2S1 CBX5 NOP56 MGA ARID2 CPVL RPL18A MLLT11 NUP160 SLC25A10 WDR36 LARS1 PSME3 PTBP1 YWHAQ PHF6 PKP2 SPTBN1 PITPNB DDB1 USP14 GRWD1 DYNC1H1 RPL32 UBR5 CARS1 TSFM CNOT3 PPP5C CTCF FOXP4 PRDX6 UTRN SUPT16H FASN TPX2 CHPF2 IFT172 PSMD14 MYO1C DDX23 TUFM SLAIN2 RPL11 CDK5RAP1 CLPX PRKCSH STAT1 MCM3AP MRPL39 IFT74 CKAP4 NDUFS7 TFB2M ILKAP IGF2BP1 LIG3 CDC27 TMPO MIA3 YWHAH NCKAP1 PSMB5 GIGYF2 MBD3 RAB5C AKAP9 GMPS ATP5F1B POLR2L CEP70 PSMC2 RBM19 SUZ12 RBM22 HSPD1 ARL6 STAG2 EIF3L SPIN3 MYO5A TRIP12 MIOS ZBTB39 NTPCR MRPL3 SURF6 UTP6 CDC42BPA EFCC1 NAP1L4 SELENOF SMG8 MAGED1 CCT2 MAP3K7 NUP107 NKRF GLYR1 NUMA1 YARS1 DHCR7 ZC3HC1 TMOD3 EEF1D COPG2 ZNF22 MRPL14 SART3 TRAP1 WDR77 SNRPD1 RPRD2 GFM1 METTL13 ACTG1 CASK HSP90AB1 BAZ2A HADHB PAK1IP1 IQSEC1 PCK2 PRMT1 LMNA LDHA OXA1L FLOT2 ZCCHC3 PBRM1 AP3M1 PSMD1 NT5C2 UBE3C TUBGCP2 BRIX1 KNTC1 KEAP1 SPATS2L ETFA PDCD6 PNP HNRNPU RDH11 RCL1 TXNDC5 IGF2R SEC16A HOMER2 EMD STRAP TKT TARDBP CDK5 COPB1 EFTUD2 CKB SRSF10 CPSF6 SRPK2 CRTAP RPS27 MED12 RRP7A ATAD1 RPS23 TUBB4B DHX15 NSA2 CDKAL1 COPB2 HNRNPM CSK AIMP2 RPS17 CAPZB SMARCC2 UBAC2 WDR1 RPL9 DCTN3 HSBP1 SLC2A1 SPTAN1 SRSF1 ATP6V1H HMGN2 HNRNPA2B1 DDX17 NDUFV2 SRP72 CCT6A NUP98 MTX2 ELOVL1 NAA40 CPD SLC35E1 NAA10 HSD17B10 GLB1 SLC3A2 THUMPD3 MYO6 RPRD1A RPL36 YPEL5 RSBN1 NUDT21 NCAPG2 BCCIP H1-0 THRAP3 CNPY3 PPFIA1 UBE2N PRPF6 HADHA SUV39H1 ELMO2 ALDH1B1 EIF2B1 HMGN5 NCAPD2 FAM3A FEN1 COPS6 SF3A1 DOCK11 PRPF8 NF1 TFRC CEP350 GTF2I CDC7 UPF2 WDR12 PXDN IPO9 RPS24 BAG2 CLNS1A PTRH2 SENP3 NT5DC2 EDEM3 SATB2 POLRMT DLGAP5 SUN1 POLD3 WRNIP1 PSMA6 ALG1 CUL1 RPS15A TBCD MYO1D TOP1 TFDP1 FCF1 TOX4 HNRNPUL2 AP1M1 EIF3I HEXIM1 MCCC2 KIF22 SCYL2 PTPN1 CHD3 ARIH2 DAZAP1 CDC37 TTLL12 NOP14 TENT5A HNRNPA1 TIGAR NVL DTYMK MYG1 PYCR3 PELO SQSTM1 ACAT2 DDX56 PSMD6 CCNT2 HNRNPAB RBBP6 SNX2 MAPKAPK5 TRMT6 TOP3A SNRPD2 ESYT1 CSNK2A2 SLK PIK3R4 HDLBP MRTO4 FLNA PFDN5 ACIN1 MFN2 ACOT8 HERC5 ATAD3B SELENOM SSBP1 BANF1 CAPRIN2 RAPGEF1 RANGAP1 CDK9 RBM28 RPL5 AIMP1 TLE3 TTN CHAF1B NID1 VPS52 PWP2 DSC3 SEC63 DNM1L GAA SART1 RAE1 XRCC6 AP2A1 BPHL RSF1 MAEA IL17RA RCC2 TLN1 CCT5 MCM5 SON SSB PSMA1 FAF2 PLK1 TOE1 DENND11 RBM15 PRDX3 PAFAH1B2 RNF2 MRPS31 USP39 MRPL4 PKP4 KNL1 SRP68 DYNLL1 PEF1 FOXRED2 CWC22 DDX20 RIF1 G3BP1 DCAF13 ERP29 MAPRE1 RFC4 TBC1D9B PRKAA1 RAD50 PTPN13 AKAP11 RPL7A METTL16 CNN3 POLR2E AGPS DAG1 PYGB EXOSC4 FRG1 DIAPH3 NNT CLINT1 CHD4 DYNC1LI1 FBXO7 PPP1CA EXOC8 PACC1 ANKFY1 HNRNPLL POLR1E TFIP11 XPO7 KPRP LSM4 EMILIN2 ANKRD28 NDUFV1 TCP1 TMEM33 VDAC2 KIF2C PARP2 UFL1 DBN1 RPS26 NOB1 XRCC1 PLOD2 PIGS PSMG3 PAF1 CD2AP NFAT5 THEM6 LAS1L TAGLN2 TTC13 PIK3R1 RPL6 GNL3 BLVRA DUSP3 RPS21 ARHGAP1 CHLSN FXR2 PARK7 NUFIP2 SDF4 FOXP2 TRIP6 RO60 UCHL1 AHCY RPS6 SFXN4 NDUFA10 AK6 SF3B1 PCNA MRPL21 PPP6C RPL23 SPIN1 COXFA4 VPS13B PSMC6 CBX4 HLA-C STXBP2 ATL3 FBL PRP4K BPNT1 AHSA1 HSPA8 SKIC3 SRSF2 POLR2B ATXN10 MAP2K3 ISYNA1 SPEN WARS1 NASP PES1 IQGAP2 PCNT DDX41 ZNF512 NOL9 ADD1 SAR1A IFIT5 DNM2 H1-3 DCAF8 PGAM5 ETF1 LDHB STK3 GATAD2B MRPS5 E2F7 STAT3 GSTP1 RPS3A ATG3 LTV1 RADX EEF1G GNB2 DDX46 SMARCAL1 SRSF7 RBM3 NOC4L TUBB8 PEX19 RPF1 SNU13 SEC24B DPY19L1 CUL5 LANCL2 SEC23IP MRI1 MAGED2 EEFSEC NUP62 TUBGCP3 RCC1 LRIG2 PWP1 CALR ERP44 PON2 CTNND1 DNAJC11 PSMD13 NUP214 COPRS CAT VBP1 ARHGEF12 RPS15 GCAT RBPMS TAB2 SLC16A1 GPATCH1 HNRNPH1 FN1 GLS WDR11 RPS6KA3 SLC25A4 NOTCH2 CCDC88C TFB1M POLD1 SRSF3 THOC7 RPRD1B PCGF6 UGGT1 MRPL15 POLR1C PSPC1 POLDIP3 PHGDH RPL22L1 CLTB SMARCC1 SRP9 CAMK2D YARS2 RPS18 ATXN2L RCN1 PUF60 TPR LSM14B UGDH DOCK1 PRPF31 PPME1 ACSF3 RBM4 RAB7A P4HB CAPZA1 ARHGEF18 APP RALY HLTF STXBP3 ATM SRR ACAA1 ABCF2 SLC25A5 RBM25 SCML2 ASPH GEMIN8 SCRIB PCMT1 LRRC40 FANCD2 RMP64 SHPRH AKAP17A RRS1 TRRAP TGS1 CDKN2A EPPK1 ACSM3 DHFR RBM14 STOM TAB3 HDAC2 LARP4 HNRNPA0 TUBB6 TRMT1L SMNDC1 PHRF1 TMEM263 SBDS DST CBX3 RRP1B E2F6 ACTL6A GEMIN6 MRPS21 RBM10 CBS PDXDC1 ZFR BOLA2 GLRX3 YEATS2 DNAJA1 EIF4E2 CRNKL1 CAND1 ZNF638 PHKA1 EXOC1 GPC6 GOLGA3 ATP5PO FGG ABRAXAS2 PCID2 PRKDC VPS26C TARS3 MID1 SLAIN1 NCKIPSD NGDN SNRPD3 MRPS35 GLT8D1 FHL2 WDR5 USO1 DCAF7 LAMC1 GART PLRG1 DDX52 CMPK1 TTF2 VRK2 ABCF3 MOCS3 DNAJC13 RAI1 ABCE1 SLC1A5 ATP1B3 BUB1 CARMIL1 TMEM165 KLC2 DHX33 FTSJ3 BLM ELAVL1 PPP1R10 RPL15 ITPK1 FABP5 ITPA EPB41L2 CACYBP NAP1L1 ZWILCH VARS1 UPF1 MAP3K4 MAP1B MOV10 TRA2A ODR4 MRPS18B GBA1 ARPC2 ABCB10 DOCK7 IPO11 PDK3 RPL35 SOAT1 STIP1 ATG4B ERO1A EFR3A GNE LRPPRC RPL22 EEA1 COLGALT1 NAMPT LUC7L KPNA6 YBX1 DNAJC3 UTP18 CDK12 DCXR RAF1 NDUFA7 WDR26 C11orf98 MORC3 ERCC2 DYNLT1 ECI2 NBPF1 DSG2 ALDH2 ATAD2 DEK DNTTIP2 SPART EED SERBP1 THOC5 DMAP1 HECTD3 SPAG9 HTT ZBTB24 CCDC47 DOCK9 ARPC1A C3 ZNF280C VPS51 C1orf35 MIA2 PSMD12 AKAP8L PRMT3 RB1 SLTM H1-4 HDX CSRP2 MFAP1 EIF4A3 POLR1G PNO1 RFC3 RBM27 HEATR1 IK NDUFAF7 PAK4 RAC1 DHX32 HSDL1 MOB2 CTR9 AURKB POLR2A ACTN4 SEC23A NPEPPS FAR1 PFKFB3 ABCB7 STC2 THOC1 SHMT1 SMC1A PDXP HELLS CTSD SMU1 SEL1L RPS3 CDK1 SYNCRIP SELENOO ZC3H7B TRIM25 CTTN PHKG2 NSFL1C PRRC2C TUBB2B ITPR2 DIS3 SNAP29 TIMM23 GLRX5 DNAJC10 PPP1CB PPP6R3 NAA50 LTA4H GFPT1 RTF1 IKBIP NUCLEOLIN U2AF2 UBA2 COPS5 SLC25A22 MRPL44 MEPCE TUBA1C HEXA ZC3H11A POLR3C TP53BP1 POLR1B ARHGEF2 TACC3 BYSL KDM2A ERCC6L NAPA PYCR1 RBX1 NSDHL SMN1 TRMT112 HASPIN PUS1 OBI1 GALNS SF3B6 IRAK1 NDUFA5 EEF2 PLAA SKIC2 NDUFA9 MRPL22 PSMD4 RACGAP1 DDX21 GEMIN7 CENPV PPM1F ANXA6 DARS1 PPIG YWHAE PRPF40A NOLC1 EIF3H GNB1 TRIM21 TXN TUBB2A NCBP1 TAF10 BNC2 DCUN1D5 WDR75 VCP MRPS26 CCDC88A PPIL3 NMD3 ARL6IP4 MPHOSPH8 ARCN1 GPATCH8 AP2B1 RPS25 MRPL41 ALMS1 ZZEF1 TKFC NUB1 DLD UBR4 RPL13A ALAS1 EEF1A2 DDX47 SREK1 ACADSB MAPK6 EIF3E PPAN FARP2 ACTR2 AP2A2 TTC27 KLC1 COIL MBOAT7 SAMHD1 RAN SMG5 TRAF4 PABPN1 YIPF5 IMPDH2 ACOT9 KHSRP ACTB P4HA1 YTHDF2 NICOL1 L2HGDH PTK7 ERGIC2 MYH9 DDX6 PSMA2 SACM1L RSBN1L PGLS TUBB HPX PPIA DDX28 RPL3 PLOD1 RPL34 PFKFB4 SLC27A4 HPRT1 DNAJA3 LMNB1 PHF5A LENG8 RHEB TRIM28 SHMT2 SRBD1 CAPRIN1 PTCD3 SCFD1 CFL2 PSAT1 HP1BP3 RANBP9 LYAR YLPM1 LMAN1 STK38L ALDH18A1 KCTD12 ESYT2 TEX10 AFG3L2 RPL8 XPC SAFB PPIL1 RTN3 DOCK3 HNRNPH3 SMARCAD1 COL18A1 DDX31 MTPAP HMGA1 L3MBTL2 MPI SCAF1 DIPK2A TFCP2 PKP1 SUGP2 MKLN1 CAP1 MYO5B COPG1 RPS12 TXNDC12 TSLIG3A PGAM1 IARS2 APC POLE ASNS CLIC4 NAE1 NUP155 RAB29 ACP1 PSMB3 PCSK6 PRRC2A CNOT12 PRKAR1A PGP UBE2L3 ACTN1 RARS1 ERLIN1 RPL24 RBM39 PHB2 SLU7 MTO1 MIF SFSWAP DDX54 MRPS17 RPL27 LTN1 GSPT1 DHX29 XRCC3 RGN CPT1A MRE11 POLR1A KPNB1 RAB3GAP2 MMS19 UMPS P3H1 ACTR8 PSMB2 CLIC1 SPINDOC COG1 NBAS AP3D1 TIMM29 HLA-B THOC2 SYBU IL23A SUB1 PRDX2 EIF4G2 GANAB ERLIN2 HPF1 VAMP7 ZCCHC9 LUZP1 EXOSC2 MTA1 PSMD11 DTNBP1 ZMYM3 CANX HDHD5 RPA2 HCFC1 WAPL ZC3H14 TBL3 UNC93B1 UBA6 XPO5 NBN POLR3A LGMN MRPS7 YWHAB OSBPL9 GSN SYNRG NDUFS3 DSC1 EIF4A1 CLCC1 DDX50 CDC40 GTF3C4 HTATSF1 EIF4G1 VDAC3 EIF2AK2 GOLGB1 BAZ1B CAD TELO2 H1-10 IPO7 PCBP1 RPL14 TYMS AATF RFC1 SBF2 SMCHD1 SPINK5 UTP20 MTDH LRBA RB1CC1 PTGES3 CNOT1 DCTN5 MAPRE2 PRPF19 FOXP1 CNP SF3B2 DHX57 ACACA SCD DHX40 RPL7L1 NAA15 RREB1 ADSS2 MYO1B CLPP RPL31 TMED10 DDX19B KPNA1 VDAC1 SNRPC MCU TET2 CDC123 PTGR3 TARBP1 ANAPC7 NIPBL PIN1 TTC17 MECP2 RUVBL2 RPL30 USP15 TOR1AIP1 GPD2 SCPEP1 DARS2 VTA1 SURF4 EXOC2 LARP7 POGZ LSM6 EEF1E1 MED24 BLOC1S2 PRPSAP2 GNL3L AHCTF1 EXOC4 PPM1G DICER1 NUCB1 HECTD1 NSMCE1 SRP54 U2SURP EXT2 RBM26 SLC25A1 FOXRED1 RIC8A TRIM27 XAB2 GEMIN5 PDE12 CPNE1 HSP90B1 MTMR1 URB2 RANBP1 PDIA6 MRPS12 ACBD3 TSR1 HSD17B12 TSG101 SRRM2 ELP2 MSH6 KIF5B ADAR SLC25A3 NOSIP GPN3 CHD7 SBF1 ERAL1 FAU TECR ANK3 GNAI2 GPX1 DDX19A NAT10 KIF15 CORO1C SEH1L ABLIM1 PFDN2 GGCX DIMT1 MICOS13 TAMM41 CNDP2 SFXN2 EDC3 FKBP4 LSM12 RPL27A KNOP1 BUD31 IPO8 MDC1 DYNC2I2 TPI1 MCMBP NEK9 TNPO1 UBTF RFC5 CCNT1 DDX24 PRAF2 MTCH2 HSPH1 INTS7 MAP2K2 LPCAT1 SNX1 DDX39B STOML2 POLR2H INTS11 ACAT1 PTK2 CCT3 MTA2 MRPL37 MACROH2A2 ZRANB2 ZC3HAV1L PSMC4 MSN WDR6 SNW1 DCP1A STK38 QPCTL UNC45A LAP3 KLC4 URB1 NELFE RPS8 DSG1 PRPF38A USP36 HMGA2 RPN1 EIF3B RPL18 PDHX GRB2 SMARCB1 AARS1 TAF15 SSR4 PSMD2 SNX7 PCBP2 TMA16 PRKAR2A ATP2A2 HIP1R APOOL CPSF2 CUL3 FXR1 TCF20 CLPB GMDS PIP5K1C CNBP TMOD1 ZC3HAV1 VRK1 PLBD2 NOP10 BUB1B RUVBL1 SLIRP NIP7 AASDHPPT TRMT10C RRP15 RPL28 ACADVL ALG13 RIPK1 DNAJC7 SUCLA2 MYL6 NKTR SSRP1 NCBP2 LRRFIP1 EHBP1 PPA1 DCTN1 LRP2 ILF3 HSPA9 TWF1 GTF3C1 EIF6 EIF3G WDHD1 EEF1B2 MSH2 SLC25A21 TFAM SNRPE NCAPH GNB1L MAPK9 SRRM1 PNN SKP2 TOR3A ZNF326 DRG1 ZC3H4 EIF4A2 LLGL1 VWA8 POLR1F C1QBP CCT4 PRDX1 INTS1 KRR1 HBS1L ATIC PYGL DHX8 TARS2 DLST PTPN9 RBBP7 ESD UBE2S DPM1 PRKACA RPS5 RPL38 CCPG1 CMAS DDX5 VPS39 BRD1 RCN2 MAP4K4 MRPS34 AGAP3 SMC2 IMMT PRKAG1 CKAP2 MTF2 CSNK2B PTPN2 ACOT7 WASHC5 MT-CO2 TCAF1 IFT80 ECHS1 PSMB1 AMOT LCLAT1 RPS11 DOCK4 HSPE1 SRP19 PARP1 KATNA1 UCHL5 NCOA5 PGD SMARCA4 SYNJ1 ADAMTS1 KHDRBS1 NAA25 ZNF106 RTCA PPM1B TRMT13 NUP43 PRPF38B CTNNB1 PHF8 FASTKD2 DBT RPS28 THOC6 NONO DHX16 EXOSC7 HEATR3 NEMF PFAS RPL21 WDR33 TASOR PRORP PAFAH1B3 RBM17 TUBGCP6 TSLIG3B FAM161A THOC3 ACTR3 SEC24A ELOVL5 GTF3C3 CHAF1A DSTN CAMSAP3 SNRNP40 NACA LARP1 PPIL4 RPL13 BRD2 DDX27 PPP1CC DNAAF5 RPA1 UBE2O MDH1 APPL1 PSMC5 PSMB4 HNRNPA3 PKM APAF1 TRA2B DHX36 RANBP10 UBR2 FOXK2 IQGAP1 JAK1 MRPL43 FARSB HMG20A RBM34 ORC5 PDCD11 RPL35A RNH1 GCSH DAP3 CIAO2B
Column: mmc2.xlsx-IL12_E175_vs_wt_IL12-Gene_names
Caption: Supplemental Table S1

Paper: PMC9731863
